Source: Rummagene, which extracts columns of genes from supplementary tables. Genes are given as human symbols even where the study used another organism, and not in the table's order.

Genes (5): AVPR2 FSHR LHCGR MC4R TSHR
Column: main.nxml--Receptor
Caption: a fraction of disease-associated GPCR mutations have been characterized functionally (Table 1a, Table 1b, **Table 2**)  Transduction abilityV2RMC4RLHCGRFSHRTSHR

Genes (7): CCL21 EPB41 IL2 IL3 SPTA1 SPTB TPM3
Column: mmc1.docx-0-Location

Genes (6): CCL21 EPB41 IL3 SPTA1 SPTB TPM3
Column: mmc1.docx-2-Location

Genes (7): CCL21 EPB41 IL1A IL2 IL3 SPTB TPM3
Column: mmc1.docx-3-Location

Genes (8): CCL21 EPB41 IL1A IL2 IL3 SPTA1 SPTB TPM3
Column: mmc1.docx-4-Unnamed_2

Paper: PMC4516391
